Paper: PMC6594087
Gene lists read by software from the paper's tables and supplementary files (Rummagene). Names were converted to human gene symbols, whatever the organism studied; row order is not kept.

Column: MDS-34-506-s005.docx-0-Gene
Caption: A custom‐designed NGS panel, including 40 genes associated with parkinsonism (Supplementary **Table 1**)  Supplementary Table 1 The 40 candidate genes involved in PD and related neurodegenerative disorders that were used for targeted NGS in the study  Click here for additional data file
Genes (37): APP ATP13A2 ATP1A3 CHCHD2 CHMP2B COQ2 DNAJC13 DNAJC6 FBXO7 FUS GBA1 GCH1 GIGYF2 GRN LRRK2 MAPT NPC1 NPC2 OPTN PANK2 PARK7 PINK1 PLA2G6 PRNP PSEN1 PSEN2 SMPD1 SNCA SOD1 SYNJ1 TAF1 TARDBP TREM2 TYROBP UCHL1 VCP VPS35
